Source: Rummagene, which extracts columns of genes from supplementary tables. Genes are given as human symbols even where the study used another organism, and not in the table's order.

Genes (24): CDH19 ITK NPAS4 CYSLTR1 TCIM TXNIP ADCY10 ACTMAP HAO1 MALL AGBL3 LDLR KCTD14 SPRED3 SMIM3 LIF SLC5A8 HBP1 MESP1 ARHGEF6 OTOGL HTRA4 TMPRSS2 PLEKHF1
Column: 41598_2018_Article_32474.nxml--Target_mRNAs
Caption: the dysregulated miRNAs. The results displayed that there were 9 propofol-dysregulated miRNAs correlated with **2**  The propofol-induced acute dysregulated miRNA-mediated mRNA signaling that potentially participate in propofol-induced developmental neurotoxicity in P7 miceNPAS4ARHGEF6CYSLTR1LDLRSPRED3SMIM3TXNIPPLEKHF1C8orf4AGBL3KCTD14MALLHBP1HTRA4OTOGLITKC19orf54MESP1CDH19HAO1SLC5A8LIFADCY10TMPRSS2

Paper: PMC6155049
